Paper: PMC3879208
Gene lists read by software from the paper's tables and supplementary files (Rummagene). Names were converted to human gene symbols, whatever the organism studied; row order is not kept.

Column: pgen.1004059.s008.docx-0-Unnamed_0
Caption: (unmethylated CpG; GAPDH promoter & methylated CpG; CD74 promoter). Pyrosequencing primers are listed in **Table S2**  Pyrosequencing oligonucleotides.(DOCX)  Click here for additional data file
Genes (5): GAPDH PIEZO1 CD74 RPP21 HLA-DMA
